Gene lists read by software from the paper's tables and supplementary files (Rummagene). Names were converted to human gene symbols, whatever the organism studied; row order is not kept.

Genes (10): CD163 CD1C CYP2A13 KCNK2 P2RY2 PCSK6 PHOX2B PKD1 PSMB1 PYY
Column: ABI2009-532989.nxml--Gene
Caption: that support the relevance of the first twenty features selected from BCR on cancer. **Table 1**  List of publications supporting the first twenty features obtained from BCR data set about their responsibility for cancerZNF222SLC2A6HOXC13AQP9KLRC4GRM2ASCL1ANGPT4RUNX1ZNF557

Genes (10): ANGPT4 AQP9 ASCL1 GRM2 HOXC13 KLRC4 RUNX1 SLC2A6 ZNF222 ZNF557
Column: ABI2009-532989.nxml--Gene_1

Paper: PMC2831238
